Paper: PMC8461858
Source: Rummagene, which extracts columns of genes from supplementary tables. Genes are given as human symbols even where the study used another organism, and not in the table's order.

Column: 12859_2021_Article_4377.nxml--Gene
Caption: In BLCA, we identified 18 rare genes among 22 candidate driver genes (see Table **3**)  Rare driver genes in BLCASRCESR1GRB2MAPK1ARPIK3R1SHC1SMAD3FYNABL1SMAD2PRKCACSNK2A1STAT3LCKBRCA1AKT1PRKCD
Genes (18): AKT1, SHC1, CSNK2A1, SRC, FYN, ABL1, PRKCD, GRB2, ESR1, MAPK1, STAT3, LCK, PIK3R1, BRCA1, SMAD3, AR, PRKCA, SMAD2
